Paper: PMC6872675
Source: Rummagene, which extracts columns of genes from supplementary tables. Genes are given as human symbols even where the study used another organism, and not in the table's order.

Column: fgene-10-01143.nxml--Hub_genes
Caption: correlated with the OS of LrGG patients in TCGA cohort (p value < 0.05, **Table 2**)  Univariate Cox analysis of 77 hub genesHR (95% CI)TAGLN2CLIC1PDIA4SERPINH1PARP9MYL12AANXA2LAMC1MRC2STAT1S100A11OAS3LGALS3BPPARP14IFI6CECR1LAP3BST2TRIM22TAP1LHFPL2HLA.BHLA.DRAFCGR2ACD74OLFML3IL13RA1B2MPSMB8HLA.DMBHCLS1CTSZHLA.DMAHLA.EFCGR3AMYO1FCTSBSLAINPP5DCTSSSIPA1MS4A6ANPC2ARPC1BLGALS9C1QBRNASET2HAVCR2CD37CYBAITGB2LCP1C3TAP2ARHGDIBC1QCCD53C1QASPI1TNFRSF1BCD68TYROBPLAPTM5RHBDF2HMHA1NCKAP1LADORA3CD4APBB1IPLILRB4SYKC3AR1CYBBDOCK2UBE2L6SLC2A5AIF1
Genes (72): ADA2 ADORA3 AIF1 ANXA2 APBB1IP ARHGAP45 ARHGDIB ARPC1B B2M BST2 C1QA C1QB C1QC C3 C3AR1 CD37 CD4 CD53 CD68 CD74 CLIC1 CTSB CTSS CTSZ CYBA CYBB DOCK2 FCGR2A FCGR3A HAVCR2 HCLS1 IFI6 IL13RA1 INPP5D ITGB2 LAMC1 LAP3 LAPTM5 LCP1 LGALS3BP LGALS9 LHFPL2 LILRB4 MRC2 MS4A6A MYL12A MYO1F NCKAP1L NPC2 OAS3 OLFML3 PARP14 PARP9 PDIA4 PSMB8 RHBDF2 RNASET2 S100A11 SERPINH1 SIPA1 SLA SLC2A5 SPI1 STAT1 SYK TAGLN2 TAP1 TAP2 TNFRSF1B TRIM22 TYROBP UBE2L6
